Paper: PMC12881418
Gene lists read by software from the paper's tables and supplementary files (Rummagene). Names were converted to human gene symbols, whatever the organism studied; row order is not kept.

Column: 41418_2025_1569_MOESM4_ESM.xlsx-Concordant_regulation-Consistently_Activated_Genes
Genes (42): GRID1 RIMS3 JAK3 OAT LPIN3 DNPEP SNED1 LRRC45 CCDC85C TENM4 FEV LTA4H ALPL EPB41L1 DYNC1I1 PREX1 GRIN3B ART1 KNDC1 GNAI2 CABLES2 FSCN1 FAM107B DLGAP3 PLIN5 ARSA GAS7 SLC45A4 GLDC ROGDI IGFBP4 EPHA2 CDH3 SLCO2A1 PLIN4 PIK3CD VTCN1 NAV2 ADCK2 LOXL1 CCDC42 ESPN

Column: 41418_2025_1569_MOESM4_ESM.xlsx-Concordant_regulation-Unnamed_1
Genes (10): ALPL NAV2 TECR DNPEP LOXL1 ART1 EPB41L1 VTCN1 PIK3CD SNED1

Column: 41418_2025_1569_MOESM4_ESM.xlsx-Concordant_regulation-Unnamed_2
Genes (126): DLGAP3 LRP11 RIMS3 IER5L GLDC IQSEC1 COBL P2RY2 KCNG1 PLXNA4 SHANK1 TPPP3 SMIM11 TENM4 CACNA1I PREX1 KIF19 OTOP2 BEGAIN RRBP1 LRRC45 NGFR QSOX1 ITPKA PIK3CD FMN2 ICOSLG SLC45A4 AK5 KCNA6 DDIT4L GSC TP53I11 CACNA2D2 SNED1 FAM20A LOXL1 USH1G REEP2 JAK3 CPAMD8 RASSF4 FHOD3 KNDC1 GRID1 WIPI1 CRLF1 FAM124A FOXH1 CDH22 PLIN5 DNPEP RIMBP3 TMEM200A SLC16A5 ACOT7 PLXNC1 HMGA1 SNTA1 ELFN1 ACAN GNAI2 GSG1L ADAM11 CBFA2T3 LIMK1 SYT9 NAV2 FSCN1 IGSF9B CYP46A1 CCDC85C DYNC1I1 PEBP1 IGFBP4 SLC67A1 PDZD7 DOK7 ESPN OAT GABBR2 IQSEC2 CFAP74 PLIN4 ALDH3B2 CCDC87 DTX4 SPOCD1 GAS7 ABTB1 PRSS56 RSPH14 FEV VTCN1 LZTS1 EPHA2 ALPL CAMK2B LIMS2 MMP25 FBLN2 FAM107B ROR2 NT5E ART1 PRRT4 CELSR2 ANO1 CCDC42 SLCO2A1 GRIN3B COL23A1 ARSA RGS3 LTA4H CABLES2 CLCNKA CDH3 FGFRL1 RIMBP3B IZUMO4 SEZ6 EPB41L1 LGALS1 ADCK2 ROGDI

Column: 41418_2025_1569_MOESM4_ESM.xlsx-Concordant_regulation-Consistently_Repressed_Genes
Genes (11): LCK EMSY ZNF274 CSNK1G1 ZNF233 ZNF34 ADAMTS6 PUS3 RGL1 ZNF429 TMEM236

Column: 41418_2025_1569_MOESM4_ESM.xlsx-Concordant_regulation-Unnamed_10
Genes (62): ZSCAN12 CSNK1G1 CCNT2 POGZ SFR1 UHRF2 BRSK1 ANKRD24 PALB2 IKZF2 NFKBIL1 RGL1 ORC1 CLCN6 LETMD1 ARID4A ASXL3 MFSD11 ZSCAN18 SLC37A2 DDX11 SLC9A8 WDR5B SLC6A13 FGF7 TRIM46 RNF115 LINS1 COLQ PLAG1 ZNF274 ZNF429 IL20RB CHD2 PUS3 AOC2 ZNF233 GPATCH2 TMEM236 ZC3H12D NSUN6 CYP27B1 DDB2 SAXO2 ADAMTS6 ATAD5 MYNN PKD1L1 MYO3A CDC45 TAF1D ZNF34 LCK TAF7L GPR137C EMSY CTTNBP2NL BRD8 ZRANB3 ASB7 HELLS DDX31
